Paper: PMC6261440
Source: Rummagene, which extracts columns of genes from supplementary tables. Genes are given as human symbols even where the study used another organism, and not in the table's order.

Column: v1.xml-Table_2-Upregulated_genes
Genes (48): ABTB3, AGAP1, BCAS3, CAPN8, CDCA7L, CEMIP, CLYBL, CNTN1, DCDC1, DIAPH2, DIO2, DPYD, ESRP1, EXOC4, FARP1, FARS2, GJB2, GMDS, GPC6, HABP2, INPP5A, IQGAP2, LDLR, LRATD2, LRBA, LRIG1, MAD1L1, MTUS1, MUC5AC, MUC5B, MYO1D, PATJ, PCSK6, PDSS2, RFX6, SERPINA1, SHANK2, SLC44A1, SLC4A4, SMYD3, SND1, SOX2, STX8, TESC, TFF3, TMEM45A, VPS13B, WWOX

Column: v1.xml-Table_2-Unnamed_5
Genes (47): ACTA2, AMOTL2, APLP1, BRINP3, C5orf46, CDH11, CDKN1A, CDKN1C, COL15A1, COXFA4L3, CRYAB, DEPDC7, DEPP1, ENO3, EPPK1, FDXR, FKBP1B, GLIPR2, IER5, IFIT1, IGDCC4, IGFN1, ISG15, MAFF, MCAM, MDM2, MFAP5, NECTIN4, NEXN, NFKBIZ, PLAT, PLK2, RRAD, SAMD9, SCG5, SLC25A45, SLC2A5, SPARC, SPATA18, SYNC, SYNGR3, TAP2, TFPI2, TGFBR1, TM4SF1, TNFSF9, TP53INP1
